Paper: PMC7606976 (part 2 of 3)
Gene lists read by software from the paper's tables and supplementary files (Rummagene). Names were converted to human gene symbols, whatever the organism studied; row order is not kept.

Column: Data_Sheet_8.XLSX-CNV-Cluster_V_Deletion; Data_Sheet_8.XLSX-CNV-Unnamed_28
Caption: and RPPA data to identify key multi-omics features driving different ROS metabolism (Figure 4, **Supplementary Table 8**)  Click here for additional data file
Genes (136): TRNP1, MIDN, FGF22, DAZAP1, SYTL1, ATP8B3, TLE6, SCAMP4, MBD3, ZBTB40, GPX4, SFN, CDKN2B, REXO1, PRSS57, HCN2, KDF1, SBNO2, SELENON, REEP6, MADCAM1, GNA11, C19orf25, CATSPER4, CDC34, GRIN3B, POLR2E, TLE2, CNKSR1, DOT1L, TCF3, PAQR7, FAM110D, THOP1, ZNF554, MTAP, IZUMO4, FGR, GPN2, RPS15, TLE5, R3HDM4, ARID3A, PWWP3A, ZNF555, KISS1R, TCEA3, FAM174C, EXTL1, PALM, CD164L2, NUDC, EFNA2, NDUFS7, BSG, ARID1A, ATP5F1D, TENT5B, MACO1, LUZP1, RPS6KA1, LDLRAP1, TPGS1, AUNIP, BTBD2, MISP, ARHGAP45, GNA15, GZMM, PIGV, PCSK4, SH3BGRL3, FCN3, ZNF683, CBARP, RNF126, POLRMT, DIRAS1, ABCA7, IFI6, ABHD17A, UQCR11, ELANE, UBXN11, CSMD1, CSNK1G2, KLF16, STMN1, CDKN2A, PLPPR3, NR0B2, HMGN2, ADAT3, CELF5, PDIK1L, ADAMTSL5, HTR1D, MAN1C1, AP3D1, TMEM222, LIN28A, GPATCH3, PAFAH2, PTBP1, CIRBP, CFD, TRIM63, GPR3, ZNF593, AHDC1, WDR18, CRYBG2, MED16, MOB3A, AZU1, ZNF57, SLC9A1, DHDDS, SLC30A2, ZNF556, WDTC1, CD52, WASF2, S1PR4, CNN2, APC2, MTFR1L, MAP3K6, FSTL3, STK11, ZDHHC18, MEX3D, SLC39A3, CEP85, PLK5, TMEM259

Column: Data_Sheet_8.XLSX-CNV-Cluster_VI_Amplification
Caption: and RPPA data to identify key multi-omics features driving different ROS metabolism (Figure 4, **Supplementary Table 8**)  Click here for additional data file
Genes (522): BTBD17, SACK1H, BAIAP2, MYEOV, TNRC6C, DNAI2, TSEN54, TG, PITPNM1, TOP6BL, UCP2, CENPX, ENDOV, POLD4, EMSY, TK1, CCDC47, OTOP3, UCP3, TTYH2, ENPP7, TEX2, PRCD, ANKRD13D, HELZ, SMARCD2, SLA, GLI4, KCTD2, ZHX1-C8orf76, PRPSAP1, UNC93B1, ARAP1, SLC25A10, ERLN, MTBP, AFMID, GALR2, LY6K, CD300C, CYP11B2, GCGR, SRSF2, CAPN5, WIPI1, TNFRSF11B, CBX4, MRPL13, MAP3K3, NSMCE2, ZNF623, RNF139, PLEKHB1, SLC29A2, GSDMC, MED13, CNIH2, TLK2, RHPN1, B3GNT6, SEPTIN9, SOCS3, PSMC5, PDE6G, GNA13, ANO1, LY6L, CARD14, MRPL58, SEC14L1, AZIN1, CDC42EP4, RHOD, ERN1, NCALD, CEP131, TBX4, GRIN2C, TIGD5, KRTAP5-10, C11orf24, NDUFC2, ZHX2, CCND1, LRRC34, POU5F1B, NOL11, MRC2, CCDC137, MRPL12, FGF3, DNAAF11, FAM91A1, SMURF2, SCRIB, ZNF707, ALYREF, CD300A, CD300LB, AARD, ZFP41, TEPSIN, THEM6, CSH2, RPL38, USH1G, ZNF696, CCS, RGS22, ST6GALNAC1, NAT9, TMEM134, ARL16, CCN4, JRK, GPS1, P4HB, CDK3, EXT1, KLC2, RFNG, SLC38A10, RAD9A, CPT1A, ABCA8, RRM2B, DEFB108B, CHRAC1, RCE1, PELI3, C1QTNF1, CLPB, COX6C, INTS2, PAK1, P2RY2, GPR160, UBALD2, CYB561, KCNE3, ANAPC15, BCAS3, LMTK1, PRR29, GH1, DCXR, MAPK15, TRIB1, OPLAH, C8orf76, CYTH1, FAM20A, KRTAP5-7, OTOP2, SIRT7, MRGPRF, SEC62, PABPC1, HAS2, AAMDC, SQLE, NDUFS8, NPB, CACNG4, TMEM235, FASN, SLURP1, WASHC5, THRSP, ASPSCR1, BBS1, SUMO2, METTL2A, FER1L6, ALDH3B2, PGS1, CBX2, BPTF, GSTP1, VPS13B, NADSYN1, PPFIA1, SLC16A6, MRGPRD, PUF60, PARP10, SPATC1, CORO1B, CD300LF, CANT1, ACTRT3, RBFOX3, SLC6A19, EFCAB3, CBX8, NARS2, DEFB131B, LY6E, AANAT, FBXO43, AIP, FGF19, NUMA1, AMZ2, PPME1, RBM4, CD248, GPR142, TATDN1, SLC16A5, DUS1L, DDX5, H3-3B, KRTAP5-8, NPLOC4, INTS4, TEN1, PPP1R27, CD79B, LRRC32, ALG8, COG1, NDUFC2-KCTD14, ITGB4, RNF157, GML, DENND3, MECOM, GAA, NDUFB9, SAMD12, EFR3A, FOLR1, FBF1, LRRC51, LLGL2, MTNAP1, JMJD6, TMEM71, COL14A1, ADGRB1, FCHSD2, CTSF, EXOC7, LRRC31, RPS6KB2, MOGAT2, KIF19, RNF19A, ST6GALNAC2, LYPD2, CSH1, SNTB1, MAFA, NPAS4, GGA3, TRPS1, TYW2, RSF1, OMP, GDPD4, KPNA2, PC, DNAJB13, ARC, TMC6, ARMC7, MRPL38, SPHK1, PYCR3, WNT11, SSTR2, NT5C, ARSG, SLC16A3, LYNX1, RGS9, ANAPC11, BAHCC1, QRICH2, CCDC166, TRIM47, GALK1, NHERF1, MRPL21, NTAQ1, GFUS, GH2, COA4, TRAPPC9, LY6H, PCYT2, OXLD1, ZHX1, ATP5PD, APPBP2, POLG2, IGHMBP2, NOTUM, LRRC37A3, IL40, SLC25A19, ALDH3B1, ZACN, TMEM65, SACK1A, ZFAT, TCIRG1, GPR152, INPPL1, MYADML2, PYCR1, UBE2O, BRMS1, SLC12A7, TPCN2, KRTAP5-11, CCDC57, PHOX2A, TESMIN, HID1, HGS, MYNN, UVRAG, GAB2, TSPAN10, NUDT8, PAAF1, PTPRCAP, YWHAZ, CEP112, MCRIP1, CYRIB, BRIP1, KCNH6, ENGASE, JPT1, PSMD12, MED30, GPIHBP1, SLC26A11, TMC8, RNF121, ODF1, MAFG, LRRIQ4, ANKRD46, ACTG1, CHCT1, SLC30A8, RBM14-RBM4, ACTN3, CABP4, CEP95, MTSS1, CA4, MRPL11, GRK2, ZC3H3, FOLR2, RELT, CCDC40, DPP3, C11orf86, UNC13D, TMEM151A, KDM2A, CDR2L, CTTN, STRADA, PPM1D, CHRDL2, KCNQ3, CARNS1, KCTD14, TMEM94, CEP295NL, CASKIN2, C17orf58, NRBP2, CYGB, COLEC10, FOXJ1, PACS1, AXIN2, USP32, SNX31, MXRA7, TSKU, POLR2K, TBC1D31, CD300E, PHF20L1, EVPL, ATAD2, SAMD7, AQP11, KMT5B, GPRC5C, CHMP6, PLEC, DNAH17, MGAT5B, FAAP100, ST3GAL1, SGSH, LY6D, ZNF572, APOH, AGO2, ARHGDIA, ACY3, FADS6, GRB2, MRPL48, CDK2AP2, CPSF4L, NKD2, TBX10, RNFT1, EIF4A3, CABP2, CSNK1D, DEPTOR, RAB6A, FDXR, HEATR6, DHCR7, SPTBN2, B4GAT1, SHANK2, CLDN11, P2RY6, LAMTOR1, OC90, RNF213, CACNG5, TBC1D10C, DERL1, EPPK1, LRATD2, FADD, HHLA1, FOLR3, NPTX1, P4HA3, ADCY8, CHKA, FGF4, CLCF1, CD300LD, TOP1MT, YIF1A, SYT12, MAL2, MAP2K6, KRTAP5-9, SLC6A18, POLD3, CSHL1, RAC3, MFSD11, ZNF706, TIMP2, GAL, SSH3, ACE, RBM14, ANXA13, NDUFAF8, RHBDF2, KLF10, C2CD3, ACOX1, KLHL38, CACNG1, ICAM2, LIPT2, GRINA, FAM168A, FSCN2, MYC, BIRC5, TBX2, PSCA, NDUFV1, FTSJ3, SRP68, PDE2A, LTO1, VCF1, RPS6KB1, PTK2, CCDC87, WBP2, PPP6R3, ACER3, MYO7A, ARHGEF17, SDK2, FBXO32, DDX42, IL18BP, GVQW3, RAD21, NDRG1, ASAP1, THAP12, TRIM65, RAB37, SMIM5, SOX9, LRP5, RAB1B, PRKAR1A, TANC2, SYNGR2, GRHL2, METTL23, SPAG1, PECAM1, RECQL5

Column: Data_Sheet_8.XLSX-CNV-Unnamed_31
Caption: and RPPA data to identify key multi-omics features driving different ROS metabolism (Figure 4, **Supplementary Table 8**)  Click here for additional data file
Genes (522): MAP2K6, RGS9, PLEC, NKD2, GGA3, MRPL11, JPT1, METTL23, TESMIN, C1QTNF1, MYO7A, PARP10, UBE2O, NOTUM, RBFOX3, BIRC5, CCDC137, PABPC1, SPAG1, AARD, CTSF, P4HB, GDPD4, SLC29A2, SPATC1, JRK, MFSD11, LMTK1, GRINA, PUF60, BAHCC1, HEATR6, UVRAG, MED30, DHCR7, MOGAT2, DNAAF11, KIF19, MRC2, ADGRB1, SEC62, RBM14, RAB37, FER1L6, AAMDC, MRGPRF, IL18BP, ENGASE, BRMS1, NOL11, CYP11B2, KRTAP5-10, ANKRD46, B4GAT1, HHLA1, QRICH2, PRKAR1A, FBXO32, TBX4, SACK1H, ZHX1, POLD4, CHRAC1, MAFA, KCNQ3, P2RY6, LY6D, RNF19A, FBXO43, KRTAP5-7, GPS1, EFR3A, RNFT1, KCNE3, COLEC10, RAD9A, ASAP1, CDK2AP2, CCND1, CCDC40, NSMCE2, RAB1B, ZNF707, TBX10, TBC1D31, DUS1L, LRRIQ4, PPP1R27, CEP95, CD300E, SLC25A10, GNA13, NPAS4, SCRIB, CBX2, MTBP, GFUS, TRAPPC9, LY6K, LRATD2, CYB561, ACTG1, LYPD2, FCHSD2, PPP6R3, COL14A1, POU5F1B, MYADML2, CENPX, TIGD5, COA4, NCALD, WIPI1, TTYH2, ACY3, KRTAP5-8, ERLN, CD300C, TMEM235, ARMC7, AFMID, JMJD6, SLC16A6, ALG8, PAAF1, FADD, ZNF706, NDUFV1, SYT12, ALDH3B2, FADS6, GRHL2, ATP5PD, TMEM151A, ZHX1-C8orf76, SMIM5, GPR160, GPR142, MRPL12, H3-3B, NAT9, ICAM2, THEM6, UNC13D, FOLR1, NDUFS8, SAMD7, CCDC57, SPTBN2, ANKRD13D, DDX42, CHRDL2, CCDC166, RPS6KB2, NARS2, MRPL13, NUMA1, MED13, GRIN2C, FOXJ1, OMP, CANT1, PPME1, CARNS1, MAFG, USP32, LIPT2, LRP5, RFNG, PRCD, FAM91A1, MTSS1, CCDC87, SOCS3, SEC14L1, MAL2, SMARCD2, MTNAP1, ST6GALNAC1, RPL38, KPNA2, CCDC47, CPT1A, PACS1, TMEM65, INTS2, CEP112, LRRC37A3, CHKA, YIF1A, PSCA, ACER3, YWHAZ, THAP12, TEPSIN, OC90, TMC8, PECAM1, TBC1D10C, SIRT7, DCXR, SLC6A19, NRBP2, FASN, CLCF1, SLC38A10, MRGPRD, RELT, TMEM134, CYTH1, MRPL38, UBALD2, SLA, SQLE, TK1, AIP, ENPP7, GRK2, TOP6BL, CABP2, FOLR3, COG1, ACTRT3, ENDOV, NDUFAF8, SEPTIN9, SSH3, WASHC5, PELI3, IGHMBP2, MAPK15, SLC16A3, AANAT, TPCN2, RNF121, KRTAP5-11, MRPL48, GALK1, PHF20L1, NHERF1, SLC12A7, DEPTOR, POLR2K, APOH, ZFAT, ZC3H3, P4HA3, NUDT8, GALR2, SACK1A, PTPRCAP, CD300A, FGF19, RRM2B, HELZ, ZHX2, SDK2, HAS2, UNC93B1, TOP1MT, MGAT5B, ACOX1, COX6C, ODF1, DNAJB13, CSNK1D, TMC6, TEX2, KLC2, APPBP2, CCS, MYEOV, NDUFC2-KCTD14, RNF139, FDXR, KLF10, SLC16A5, B3GNT6, SUMO2, CHCT1, EIF4A3, MRPL58, PGS1, PHOX2A, BTBD17, RHOD, TATDN1, MYNN, PDE2A, TEN1, TRPS1, CPSF4L, CD300LD, CBX4, LTO1, GPRC5C, TYW2, CORO1B, CLPB, EXT1, OTOP3, KDM2A, CSH1, LRRC34, CTTN, GAA, OPLAH, ZFP41, TLK2, GSTP1, METTL2A, NPLOC4, GPR152, PC, LAMTOR1, GH2, C8orf76, CDR2L, RBM4, PCYT2, SPHK1, ACE, PLEKHB1, KLHL38, INTS4, ADCY8, CD79B, CHMP6, WBP2, GAL, ARHGDIA, ZNF623, OTOP2, INPPL1, VPS13B, STRADA, SNX31, ARAP1, ACTN3, WNT11, SGSH, ALYREF, TRIM47, ZNF696, CACNG1, CARD14, RPS6KB1, CACNG4, GCGR, MXRA7, DDX5, LYNX1, THRSP, HID1, LRRC32, DPP3, CNIH2, RBM14-RBM4, GSDMC, TRIB1, MAP3K3, ARSG, CABP4, EMSY, RCE1, SLC30A8, LY6L, TSPAN10, MCRIP1, FAM20A, BCAS3, FGF3, ARC, SMURF2, SRSF2, ST3GAL1, MRPL21, FAM168A, LY6H, AGO2, ALDH3B1, PYCR1, UCP2, NADSYN1, TG, BAIAP2, RNF213, C2CD3, SRP68, CSHL1, FTSJ3, ZACN, TIMP2, PPFIA1, SLC25A19, PAK1, CCN4, POLG2, GRB2, DERL1, CEP295NL, DEFB108B, ANO1, ABCA8, PSMC5, DEFB131B, DNAI2, PSMD12, DNAH17, TMEM71, ZNF572, GAB2, ANAPC11, BBS1, LRTOMT, CBX8, C11orf86, GH1, PRR29, RECQL5, SSTR2, TCIRG1, ANXA13, NPB, CDC42EP4, CA4, BRIP1, IL40, CEP131, RAD21, KCNH6, UCP3, EVPL, AQP11, ST6GALNAC2, AZIN1, NDUFB9, ITGB4, TSKU, RHBDF2, NPTX1, CDK3, CYGB, ATAD2, SAMD12, C17orf58, HGS, AXIN2, CACNG5, TNRC6C, CD300LF, CLDN11, NTAQ1, BPTF, FOLR2, EPPK1, LLGL2, KCTD14, FSCN2, PTK2, RAC3, EFCAB3, SYNGR2, CD248, GML, MECOM, SHANK2, P2RY2, PRPSAP1, C11orf24, NT5C, LY6E, MYC, CD300LB, SOX9, NDRG1, FAAP100, SNTB1, CAPN5, ARL16, RSF1, SLC26A11, DENND3, GPIHBP1, FGF4, ANAPC15, ASPSCR1, AMZ2, ARHGEF17, RHPN1, RAB6A, NDUFC2, TNFRSF11B, FBF1, TRIM65, EXOC7, PDE6G, TSEN54, PPM1D, PITPNM1, SLC6A18, CASKIN2, RNF157, TBX2, RGS22, CSH2, SLURP1, ERN1, TANC2, CYRIB, GVQW3, USH1G, POLD3, LRRC31, TMEM94, VCF1, OXLD1, PYCR3, GLI4, KCTD2, KMT5B, KRTAP5-9

Column: Data_Sheet_8.XLSX-CNV-Cluster_VI_Deletion; Data_Sheet_8.XLSX-CNV-Unnamed_34
Caption: and RPPA data to identify key multi-omics features driving different ROS metabolism (Figure 4, **Supplementary Table 8**)  Click here for additional data file
Genes (218): POU2AF3, TMEM225, ARHGEF12, ARCN1, TTC36, TAGLN, DMRTA1, PLET1, ALG9, CRYAB, C1QTNF5, PPP2R1B, VPS11, NCAM1, SC5D, HYLS1, POU2F3, PCSK7, CEP164, BCO2, SDHD, FOXRED1, ATM, ZPR1, CBL, RDX, THYN1, HMBS, NCAPD3, PATE3, SLC37A4, OR6X1, VWA5A, TMPRSS13, ELMOD1, SRPRA, VSIG2, OR8D1, B3GAT1, NRGN, OR10G7, HSPA8, RNF214, CDKN2B, CHEK1, RAB39A, CDON, FLI1, GRIK4, CWF19L2, BSX, BTG4, GLB1L3, PAFAH1B2, PIH1D2, IFT46, PHLDB1, CD3E, ANKK1, HEPACAM, NKAPD1, FXYD6-FXYD2, DDX10, BACE1, RPUSD4, SNX19, ADAMTS15, USP28, MCAM, OR8A1, OR6M1, DPAGT1, CFAP68, KCNJ1, DLAT, NTM, OR8G1, IL18, FOXR1, ATP5MG, C11orf71, NFRKB, TMPRSS5, KIRREL3, ACAD8, GLB1L2, OR8G5, JAM3, APOA5, IL10RA, NHERF4, THY1, RPS25, CRTAM, SIDT2, APOA4, DRC12, SIK3, CUL5, OAF, CENATAC, DSCAML1, CDKN2A, SCN2B, SORL1, GRAMD1B, TMEM25, RNF26, ROBO3, ABCG4, ESAM, NXPE2, ALKBH8, HINFP, OR8B12, PATE4, HSPB2, OR8B8, PKNOX2, SCN4B, C11orf52, OR10D3, ZW10, KMT2A, ACRV1, OR10G6, SPA17, POU2AF2, NLRX1, OR6T1, REXO2, NXPE4, HTR3A, TEX12, CADM1, UBASH3B, OR10S1, HEPN1, CD3G, BLID, OPCML, TMPRSS4, OR8D4, CD3D, DCPS, NXPE1, STT3A, TREH, ZBTB16, C11orf65, ACAT1, RBM7, ARHGAP20, EI24, SLN, ZC3H12C, UBE4A, CLMP, ARHGAP32, TRAPPC4, ROBO4, CCDC15, DIXDC1, APOC3, TIRAP, JAML, CLDN25, TTC12, BUD13, TP53AIP1, MPZL3, ETS1, TIMM8B, FDXACB1, ST14, PRDM10, MTAP, SLC35F2, SLC37A2, APLP2, HTR3B, APOA1, LAYN, EXPH5, OR10G4, FXYD2, TRIM29, DRD2, VPS26B, SCN3B, FEZ1, NPAT, HOATZ, PUS3, DDX25, FDX1, NECTIN1, FXYD6, HYOU1, C11orf87, POGLUT3, BARX2, OR4D5, OR10G8, KCNJ5, NNMT, FYRD1, MFRP, PANX3, JHY, H2AX, OR10G9, TECTA, ST3GAL4, TMEM218, ADAMTS8, MSANTD2, SIK2

Column: Data_Sheet_8.XLSX-CNV-Cluster_VII_Amplification
Caption: and RPPA data to identify key multi-omics features driving different ROS metabolism (Figure 4, **Supplementary Table 8**)  Click here for additional data file
Genes (706): CADM3, PGLYRP4, UFC1, AGT, S100A5, LRP10, ENSA, OR6K2, UAP1, AARD, GSDMC, APEX1, CFAP45, ZBTB7B, LYSMD1, METTL17, OR14K1, EFNA1, PRCC, HS6ST3, LENEP, KCNJ9, ANKRD10, AJUBA, CFAP418, TSSK4, PYGO2, CRYGS, RALGPS2, HNRNPC, MSTO1, DEPTOR, MEX3A, SH3BP5L, CHAMP1, NECTIN4, CERS2, ATP6V1G3, ZDHHC11B, FLG, KCNN3, TRIB1, KHDC4, PLEKHG4B, OTUD7B, IRF9, MRPS21, RAB25, SUPT16H, ZIC5, OR14A2, SDR39U1, MTBP, CTSS, COL4A2, RBM23, GON4L, YY1AP1, TCHHL1, TMOD4, RNASE3, BIVM-ERCC5, KHNYN, OR6Y1, PHF20L1, PSMB5, EXOC3, S100A16, MINDY1, OR2AK2, BIVM, PMVK, CDC42SE1, ABHD13, S100A1, SPRR2G, COLEC10, S100A11, ANXA9, S100A10, EDDM3A, F7, ADPRHL1, OR2T10, KLHL38, APCS, TRIM46, FER1L6, QSOX1, MUC1, GZMH, CD1D, OXGR1, EMC9, SLC27A3, DEDD, IGSF9, SLC9A3, C14orf119, MTMR11, NDUFS2, ZNF692, MYH6, GRK1, CD48, ANG, DAD1, FAM163A, POTEG, RPTN, COL4A1, SLC39A2, RNASE2, ATP8B2, NTAQ1, ADAMTSL4, ADCY4, ARHGEF40, PEA15, METTL3, NCSTN, DUSP23, OR4M1, OR2T8, S100A6, FAM20B, SLC50A1, IRS2, TOMM40L, GRTP1, PBXIP1, DHRS1, FARP1, CGN, DNAJC3, MCL1, FCRL1, TMEM71, OR2T29, DENND4B, MBNL2, PIP4P1, MPZ, PTPRC, METTL25B, CD244, TOR3A, S100A14, VANGL2, RXFP4, TDRKH, SSR2, C1orf54, CMTM5, CELF3, RNASE1, SACK1A, PRMT5, PPP1R3E, LTB4R2, S100A8, AHSG, UTP23, PROZ, ABL2, CTSK, OR2L2, KIRREL1, NYNRIN, S100A4, OR6N1, FCGR2B, CASQ1, RASA3, FCRL6, ADAMTS4, TUBGCP3, GZMB, DERL1, ATP1A4, APOBEC4, B4GALT3, PEAR1, OR11G2, F10, NIBAN1, FETUB, RASAL2, MLLT11, GGACT, LELP1, DAOA, SLA, RIT1, S100A12, CFAP126, ZHX1, EFS, EFNB2, GAS6, NCF2, SLC6A19, TFDP1, VPS45, VSIG8, SLC7A8, PCCA, FDPS, SLAMF9, RNASE7, DUSP12, VHLL, ARPC5, DCST2, DCUN1D2, NGDN, OR4K17, TGM1, FGF14, CFH, RNASE10, DOCK9, CRP, OR10G2, SPATA46, DHRS2, ZNF672, RAP2A, SLC12A7, CEP350, RNASE4, CCN4, CD1B, DNAAF11, TOR1AIP1, FCER1G, APOA2, OR13G1, CAPN9, OR2M3, THEM5, OR2M5, ITGBL1, SLC9D1, THBS3, TYW2, RNASE11, EDDM3B, HAX1, OR10K1, FCGR2A, PPOX, OR2T33, NDUFB9, ILF2, CLK2, OR6K6, SLC15A1, OR4N5, SHE, DHRS4, CCNB1IP1, PCID2, SEMA4A, SLC10A2, NEDD8-MDP1, NKD2, NAXD, ST3GAL1, ZHX2, COL14A1, KHDRBS3, OR11H6, CDC16, TDRD10, OR1C1, TAGLN2, CLDN10, ARHGEF2, BGLAP, DAP3, SNX27, SAMD12, WASHC5, KRTCAP2, TGDS, DCAF8, SALL2, RAB2B, SPTA1, ING1, DCST1, PMF1, MTSS1, NOP9, GPR18, TINF2, CIART, GPR180, DNAJB11, OR11H12, LYPD8, BNIPL, OR4K13, ARHGEF11, BRD9, LIG4, RNASE13, CUL4A, OR2T5, OR2M7, TUFT1, TOX4, CMA1, POU5F1B, TCHH, ZNF219, TTC24, OR4K14, OR4L1, MCF2L, FCGR3B, TBCCD1, IL25, RNF31, USF1, RUSC1, SDHC, GPATCH4, PKLR, TM9SF2, ABHD4, RORC, OR11L1, ANP32E, OR10K2, LRATD2, PCK2, OR6P1, FOXG1, TPPP2, CD1C, TMEM65, OR6J1, TIPE2, OR2T4, OR14I1, CD1A, ZNF687, OXA1L, PMF1-BGLAP, C14orf93, UBAC2, GMPR2, PAQR6, PRR9, PCP4L1, RNF113B, TARS2, RPS27, ETV3, PLEKHO1, CCN3, F11R, STXBP6, CD1E, POGLUT2, CEBPE, OR2T35, RIPK3, UHMK1, OR2T12, POTEM, DSCC1, SLC39A1, MMP14, NPR1, OR10Z1, OR10R2, LHX4, SLC7A7, SQLE, RNF212B, HCN3, LINGO4, ACIN1, OR4K1, HSD17B7, FLG2, SETDB1, MRPL9, NES, RGS4, SHC1, SLAMF8, TSTD1, AHRR, PARP2, NEK7, CPNE6, FITM1, IGSF8, FCRLB, PEX19, UBAP2L, AP1G2, BCL2L2, TEX29, RNASE8, PI4KB, NFATC4, ADCY8, ITLN1, ASH1L, FCGR3A, SH2D1B, MTX1, RAB20, NRL, LRTM3, PYHIN1, CDH24, SPACA7, METTL21C, UPF3A, LY9, ZDHHC11, FAM91A1, CACNA1E, TMEM255B, LTB4R, ACBD6, ETV3L, ENPP2, DDR2, SOX1, NPHS2, ATP1A2, KNG1, TSACC, TMTC4, ZNF648, RNASE9, MYH7, CHMP4A, FCRL5, OR2M2, S100A3, NEDD8, SMG7, PRPF3, PRUNE1, PRKD1, TRIM58, TEX30, EFNA3, ITLN2, TMEM253, ABCC4, TRIP13, HRG, REM2, CHTOP, DCAF11, NR1I3, SWT1, EFR3A, PSMB4, KLHDC9, OR2T1, CA14, OR2L13, TNFSF13B, PABPN1, FCER1A, HAUS4, GPR183, ARNT, LAMTOR2, LRRC71, FCRL4, ISG20L2, ATP11A, DZIP1, TMEM79, PIGM, GBA1, IPO4, ADAM15, OR2T2, SYT11, ECM1, NOVA1, HORMAD1, MEF2D, VPS72, OR4E2, NUP210L, SLC25A44, CCDC127, KCNQ3, SLAMF6, SH2D2A, MDP1, PFDN2, CFAP141, OR4K15, EIF3H, IFI16, SLAMF7, ARHGEF7, TERT, PSME2, C1orf56, UBQLN4, ATF6, OR6S1, NDRG2, RGL1, OR11H4, POGZ, ADAR, FCRL3, TPM3, DPM3, TPP2, OC90, S100A7, PGBD2, CKS1B, OR14C36, HHLA1, NIT1, KCNJ10, AQP10, PSMB11, THEM4, SPRR2F, OR5AU1, CYRIB, ENTREP3, S100A7A, REC8, OR2T7, TTC5, CD84, OR10J5, ACKR1, PLEKHF2, ZHX1-C8orf76, C1orf21, MRPL24, OR6K3, SMG5, OR14A16, CTSG, MRPL13, RNF139, SOAT1, RPGRIP1, OR2T27, OR2M4, PAPPA2, OR2T6, MED30, NALCN, HSPA6, RAD21, OR2G6, NDRG1, ZFHX2, GLMP, AIM2, TEP1, CARMIL3, FCRLA, ATP4B, RGS5, MRPL52, CRTC2, LMNA, S100A2, INTS3, TM9SF1, SF3B4, JTB, THTPA, HAPLN2, LPP, RPRD2, OR6F1, ARHGAP30, MYC, CRNN, GABPB2, TNFRSF11B, NTRK1, CHRNB2, SELENBP1, SLC6A18, RHBG, FLAD1, PSME1, RABGGTA, TAF2, AXDND1, SLAMF1, MYO16, HRNR, RNASE6, CREB3L4, SNTB1, APH1A, KLHL33, OR6N2, ANGPTL1, ERCC5, OR10G3, SDHA, ZIC2, OR11H2, CD5L, ASAP1, OR2T3, GOLPH3L, CCT3, TG, OR4K2, SCAMP3, GATAD2B, KCNT2, TEX35, NSMCE2, PDCD6, INSRR, RNASE12, PSMD4, SALL1, UGGT2, UBE2Q1, USP21, OLFML2B, LRRC14B, OR2W3, PGLYRP3, TBC1D31, NALF1, NUF2, ZNF572, NHLH1, DHRS4L2, HDGF, S100A13, TPPP, MAL2, SEMA6C, EDEM3, OR10T2, S100A9, MNDA, LTAP1, RIIAD1, BCAN, CLYBL, TOR1AIP2, EFNA4, C8orf76, CIDEB, PNP, CEP72, FCRL2, OAZ3, CRABP2, PIP5K1A, IL6R, OR2L3, IVNS1ABP, STK24, SPRR2E, C2CD4D, IQGAP3, LORICRIN, OR10J1, TDRD5, SNAPIN, SLC22A17, OR2AJ1, SOX21, RAB13, JPH4, LAMP1, TATDN1, CARS2, OR2T34, FBXO32, OR2L5, OSGEP, CCDC190, COPA, NAXE, ATAD2, BCL2L2-PABPN1, ARGLU1, RFX5, HAS2, ANXA13

Column: Data_Sheet_8.XLSX-CNV-Unnamed_37
Caption: and RPPA data to identify key multi-omics features driving different ROS metabolism (Figure 4, **Supplementary Table 8**)  Click here for additional data file
Genes (707): RORC, GPR18, PAQR6, RNF31, MYH7, RPRD2, KHDC4, VPS45, TOX4, NEK7, OR5AU1, RAD21, PGBD2, UAP1, NDUFS2, PLEKHO1, SF3B4, RGS4, SPRR2G, POU5F1B, FCRL5, OR2T2, ADCY8, CREB3L4, SLC12A7, NUF2, AQP10, S100A4, RIIAD1, SLC6A18, CMA1, LPP, SLC6A19, MTBP, GLMP, MCF2L, PSMB11, BCL2L2-PABPN1, ATP8B2, SELENBP1, MBNL2, HHLA1, CEP350, NYNRIN, S100A6, IQGAP3, C1orf56, SSR2, OLFML2B, LRRC71, ACIN1, MMP14, KHNYN, MCL1, KCNN3, ACKR1, FCRLB, ITLN2, MYC, RIPK3, PIGM, FCER1A, CLDN10, PI4KB, ANG, FLG, STXBP6, ARHGEF2, ARHGAP30, SLA, ACBD6, TG, RBM23, FITM1, RASAL2, CCDC127, SH3BP5L, FCRL3, ZIC5, ADCY4, OR2L13, TMEM253, MPZ, IRS2, LTB4R, NIT1, FCGR3A, OR6K6, OR2T35, ARHGEF11, DDR2, GPATCH4, OR2T34, CMTM5, POTEG, CHAMP1, NHLH1, EXOC3, FAM91A1, PMVK, FCRLA, PEAR1, FAM20B, OR2G6, OR14I1, FLG2, S100A10, SOX21, APEX1, NOP9, UGGT2, HAX1, TUFT1, PARP2, ADAR, OR13G1, RNASE12, ISG20L2, OR2M2, OR6K2, CLYBL, OR4L1, OR11H6, MYO16, RGL1, GGACT, MTMR11, CRP, LHX4, INTS3, NALCN, SLC9A3, OR10T2, ZNF648, NPHS2, OAZ3, UHMK1, CD5L, TERT, DAD1, SLC7A8, TFDP1, RPS27, MEF2D, APCS, LELP1, PSME2, HAUS4, BCL2L2, RAB2B, CKS1B, OR2T3, MDP1, CD1E, PABPN1, NOVA1, TEX29, NTRK1, DNAAF11, AP1G2, ZNF692, CD48, NKD2, DEPTOR, TEX35, KCNJ9, CUL4A, OR2T7, RNF113B, OR4E2, TRIM46, IPO4, NEDD8, DHRS4L2, PIP4P1, CFAP141, HSPA6, LYSMD1, CD244, DHRS2, MRPS21, ADAM15, SNX27, SMG5, OR2M3, TRIB1, TSACC, SLAMF6, PKLR, ERCC5, PYGO2, IFI16, EIF3H, FCER1G, CADM3, SLC27A3, LORICRIN, MINDY1, OR10R2, CD84, EFNB2, DNAJB11, OR2T10, OR11H4, PCK2, THEM4, VPS72, OR10J1, SHC1, CHTOP, JPH4, OR11G2, SWT1, AHSG, KNG1, OR2M4, FCRL1, SLC25A44, PSMD4, ASH1L, PYHIN1, TUBGCP3, SPRR2F, ZHX1-C8orf76, ZNF672, CYRIB, PSMB4, METTL25B, TNFRSF11B, SPTA1, RPTN, TSSK4, OR14A2, COL14A1, BIVM, GZMH, GOLPH3L, TOR1AIP1, OR2T8, RAP2A, MTX1, CRABP2, CDC42SE1, PRMT5, ANXA13, CRYGS, CIDEB, ITGBL1, NDRG2, RFX5, PCCA, OR10K1, ZBTB7B, CELF3, THEM5, ANP32E, TAGLN2, OR2M5, METTL17, ARNT, OR6J1, TAF2, MRPL9, ZNF572, OR2M7, CEBPE, FAM163A, OR6P1, LRATD2, BRD9, OR6N2, UTP23, OR2L2, SLC39A1, PNP, KLHL38, SUPT16H, TM9SF1, ADAMTSL4, IVNS1ABP, RNASE9, S100A11, YY1AP1, TCHH, ASAP1, PHF20L1, COPA, OC90, DPM3, CCN3, OR6N1, NALF1, C14orf93, OR11H12, BNIPL, HRG, CTSS, ZHX1, CDH24, SDHC, RNASE8, IRF9, THTPA, MAL2, PPP1R3E, ZIC2, TMEM255B, MRPL24, OR6Y1, DCAF8, EFNA3, NUP210L, CD1B, DNAJC3, PEA15, SOAT1, SPRR2E, SCNM1, SPATA46, FBXO32, USP21, RABGGTA, TMOD4, OR4K1, ZNF219, SLC9D1, SCAMP3, OR2T12, OR2AJ1, HORMAD1, POGZ, ETV3L, RAB13, ATF6, S100A9, CHRNB2, ATP1A2, GRTP1, SACK1A, ABL2, TPPP, SALL1, LYPD8, OXA1L, TATDN1, METTL3, OR4K13, OR2T5, SQLE, OR10G2, DAOA, SPACA7, OR2L3, APOBEC4, LY9, PTPRC, HNRNPC, FCRL6, SLC10A2, NDRG1, PGLYRP4, GSDMC, S100A1, DCST1, ETV3, CDC16, ABCC4, S100A16, F7, QSOX1, JTB, NIBAN1, OR14K1, NCSTN, OR4N5, OR4K17, DCUN1D2, TINF2, S100A13, DERL1, CFAP126, SLC7A7, FCGR3B, KCNJ10, HCN3, OR10K2, RNASE10, GAS6, TSTD1, ILF2, MYH6, CFH, CRTC2, SLC15A1, OR2T33, GBA1, EDDM3A, UPF3A, CGN, TPP2, EMC9, ANGPTL1, TEP1, CA14, SEMA6C, NAXE, NR1I3, PRR9, DZIP1, ANXA9, APOA2, SLC50A1, NFATC4, CCDC190, EDEM3, HS6ST3, COL4A1, OR2L5, TBC1D31, TMTC4, PMF1, PRKD1, PBXIP1, TDRD10, CIART, HDGF, GON4L, OR2T27, TCHHL1, DOCK9, PCP4L1, OR11H2, ENSA, HRNR, UBE2Q1, CPNE6, TEX30, METTL21C, DCAF11, OR6K3, KRTCAP2, NTAQ1, TIPE2, S100A8, MLLT11, PFDN2, RAB25, BIVM-ERCC5, FCGR2A, HAS2, MEX3A, SMG7, S100A2, KLHL33, SAMD12, GPR180, REC8, OSGEP, ARPC5, UBAC2, OR4K2, LMNA, FARP1, PMF1-BGLAP, GRK1, S100A14, MSTO1, C2CD4D, S100A7A, DUSP12, PPOX, OR2T6, HAPLN2, TGM1, CHMP4A, ADPRHL1, C1orf21, UFC1, AARD, RNASE6, MRPL52, WASHC5, MTSS1, OR11L1, PDCD6, S100A12, SDHA, EDDM3B, TRIM58, CRNN, THBS3, BGLAP, SH2D2A, FDPS, RALGPS2, OR14C36, TYW2, C14orf119, F10, GPR183, SOX1, VANGL2, INSRR, SLC22A17, RNASE11, DHRS4, NES, MNDA, PSME1, B4GALT3, CCNB1IP1, ECM1, SLAMF9, CASQ1, OTUD7B, PRPF3, FETUB, STK24, ZFHX2, OR2W3, RNF139, TTC24, EFR3A, FGF14, CCN4, NSMCE2, RNASE1, RIT1, AGT, EFNA1, HSD17B7, MED30, LINGO4, RNASE3, OR14A16, POTEM, ATAD2, SYT11, CTSK, CLK2, REM2, RASA3, CERS2, ARHGEF40, RXFP4, ST3GAL1, CD1D, SLAMF1, ZHX2, PRUNE1, S100A7, LAMP1, IL25, NAXD, MUC1, TMEM71, SNTB1, FOXG1, SLC39A2, PIP5K1A, TBCCD1, OR2AK2, OR10Z1, TMEM79, RUSC1, IGSF8, IGSF9, LTB4R2, RAB20, IL6R, ABHD4, KCNQ3, FER1L6, KLHDC9, GATAD2B, RPGRIP1, APH1A, LRTM3, TM9SF2, KIRREL1, PSMB5, NRL, TOR3A, ARGLU1, OR4K14, TDRKH, NGDN, SNAPIN, S100A3, OR2T1, OR4K15, KCNT2, PEX19, PRCC, UBQLN4, SHE, PLEKHG4B, NPR1, LRRC14B, CACNA1E, SH2D1B, TDRD5, OR2T29, DAP3, RNASE4, TARS2, DSCC1, ITLN1, UBAP2L, C8orf76, RNASE7, KHDRBS3, ANKRD10, PGLYRP3, CARS2, TMEM65, TPM3, ABHD13, ZDHHC11, LIG4, DCST2, VSIG8, NCF2, ARHGEF7, NECTIN4, RHBG, COL4A2, AIM2, ADAMTS4, SLAMF7, OR6F1, OR4M1, SDR39U1, BCAN, MRPL13, DEDD, TPPP2, CEP72, TRIP13, LAMTOR2, ATP6V1G3, AJUBA, CD1A, PAPPA2, CAPN9, SEMA4A, NDUFB9, TGDS, CFAP418, TTC5, VHLL, ATP1A4, FCRL4, AXDND1, USF1, OR6S1, DENND4B, ENPP2, EFNA4, F11R, OR10G3, TOR1AIP2, OXGR1, SLAMF8, ATP4B, TOMM40L, LRP10, DHRS1, EFS, POGLUT2, ING1, S100A5, RNASE13, LENEP, LTAP1, AHRR, TNFSF13B, PLEKHF2, CTSG, OR2T4, GMPR2, CFAP45, PCID2, NEDD8-MDP1, OR10J5, GABPB2, CCT3, ZNF687, SALL2, GZMB, DUSP23, ENTREP3, RGS5, RNF212B, RNASE2, FCGR2B, PROZ, C1orf54, OR1C1, SETDB1, FCRL2, ZDHHC11B, CARMIL3, FLAD1, CD1C, ATP11A, COLEC10

Column: Data_Sheet_8.XLSX-CNV-Cluster_VII_Deletion
Caption: and RPPA data to identify key multi-omics features driving different ROS metabolism (Figure 4, **Supplementary Table 8**)  Click here for additional data file
Genes (630): RNF223, C6orf120, CLCNKA, PIK3CD, FAM43B, ELOA, ALDH4A1, C6orf118, TRNP1, DCPH1, RPL22, FNDC10, ZNF593, FBXO42, CAMK2N1, SFN, HNRNPCL1, PHF13, SLC9A1, PAX7, SLC66A1, IGF2R, TNFSF11, PHACTR4, GPR157, FNDC3A, LIN28A, CLCN6, PRR18, PTPRU, PRR20B, ERRFI1, DVL1, ZBTB2, ZSCAN20, PLA2G2D, UBXN11, NMNAT1, RAET1G, NUDC, CALML6, EYA3, IFNLR1, SMAD9, BSDC1, TMCO4, CTNNBIP1, NADK, WDFY2, FBXO6, HES3, CLDN20, FAM124A, NPHP4, THEMIS2, DNAJC11, CYSLTR2, IFFO2, MTAP, SUMO4, ESD, LRCH1, SKI, RPA2, TNFRSF8, MXRA8, PGD, HSPG2, DNAJC16, SUPT20H, ENOX1, CENPS-CORT, DYNLT1, ULBP1, SESN2, CAB39L, PCDH17, MECR, SOHLH2, TMEM234, SLC25A33, PLEKHM2, ACTL8, ARHGEF10L, FBXO2, ASAP3, IQCC, OTUD3, MAP3K4, GALE, CDA, FABP3, RFXAP, EBPL, C1orf159, TMEM278, AKR7A2, UST, MIIP, MASP2, SCAF8, CD164L2, NIPAL3, PEF1, N4BP2L1, CELA2B, ADGRB2, PLG, SH3BGRL3, RFC3, RAET1E, PERM1, HNRNPCL2, MMP23B, FAM120B, LRP11, MAB21L1, MBD5, EPB41, TNFRSF9, OR4F5, ERMARD, MTHFD1L, HNRNPR, ERICH6B, PRAMEF11, AADACL3, VWA1, HTR2A, LUZP1, PDPN, E2F2, TRNAU1AP, FAM110D, PLEKHG5, ULBP2, ATP13A2, NUP43, ESR1, LRP1B, DIAPH3, LRRC38, PRAMEF14, ARHGEF19, TMEM181, TMEM82, RUBCNL, ARID1A, PEX10, ZDHHC18, OLFM4, PRAMEF4, STPG1, RERE, UBXN10, ANKRD65, SMIM2, TMEM242, SERP2, TEX46, SNRNP40, PEX14, CAPZB, YTHDF2, PRAMEF8, KBTBD6, PLA2G2A, DOCK1, GTF2H5, SPEN, HDAC1, SYTL3, PCDH20, ATP7B, SZRD1, UQCRHL, ATAD3C, TNFRSF4, LACC1, FAAP20, PRAMEF1, INTS6, MMEL1, RER1, RCC1, MED4, PLEKHG1, TDRD3, FBXO5, TAS1R1, DHRS3, EPHB2, SPOCD1, PRKN, KLHL21, LZIC, TTLL2, PER3, UBE2J2, LRRC63, KIF17, C1QTNF12, RUNX3, PPIL4, WDR27, TPT1, ARL11, TMEM201, ATAD3A, PRDM2, NEK5, KHDRBS1, C1QC, IFI6, EXOSC10, PCDH8, HNRNPCL3, MAS1, PSMB1, CENPS, RMND1, NBPF1, OPRD1, CEP43, MED18, KCTD4, NBEA, DGKH, UNC93A, C1orf167, PHF10, TNFRSF1B, MAD2L2, RGS17, PADI6, CPB2, KDM1A, PRAMEF6, PRR20D, RCC2, PLA2G2F, NKAIN1, WTAP, TTC34, IYD, RSPH3, PRAMEF2, UBR4, UBIAD1, CELA3B, DFFA, ACTRT2, SFT2D1, RCBTB2, ICMT, TCEA3, CDADC1, FAM167B, NOX3, MYOM3, PRXL2B, SIAH3, AJAP1, MRTO4, QKI, EFHD2, H6PD, CATSPER4, RB1, WASF2, PRR20C, PDIK1L, MICOS10, PINK1, CFAP107, TXLNA, PRAMEF25, DHDDS, MTHFR, TTC28, VWA5B1, FGR, LHFPL6, AHDC1, TULP4, PRAMEF12, MEGF6, CSNK1A1L, WBP4, CDK11B, PNRC2, TMEM52, HMGB4, CLCNKB, IPCEF1, LDLRAD2, SETDB2, PUM1, ENO1, CNKSR3, GABRD, EPSTI1, CDKN2A, SLC35E2B, PRAMEF26, SUGT1, CKAP2, NEK3, FOXO1, CPTP, PUSL1, AURKAIP1, ANGPTL7, CNR2, LPA, GMEB1, KAZN, PRAMEF20, SLC25A30, SLC30A2, VAMP3, ULBP3, PROSER1, CNMD, TSC22D1, NOL9, VIP, MLNR, HTR6, TENT5B, ATAD3B, ID3, SLC45A1, GNB1, SMPDL3B, MTOR, AGMAT, N4BP2L2, RAB42, TPRG1L, IGSF21, EIF4G3, TAS1R2, UTS2, AKR7A3, ZNF436, PLCH2, NECAP2, CELA3A, EPHA2, GPN2, CCDC28B, MPC1, TIAM2, CDC42, TTLL10, CASZ1, SERINC2, LPAR6, KIAA2013, AGPAT4, MARCKSL1, MFAP2, DMRTA1, KLHL17, CIROZ, INTS11, TMEM200B, OPRM1, TCP1, THSD1, PPP1R8, LCP1, SRARP, PITHD1, PRR20E, SLC2A5, PDE10A, AKAP11, PHC2, PRDM16, UFM1, EMC1, SH2D5, SRSF10, GPR3, ZCCHC17, SUCLA2, GINM1, STOML3, COG3, SPSB1, ZC3H13, TNFRSF25, LACTBL1, UBE4B, MRPS31, RPS6KA1, CROCC, NPPA, ECE1, ZDHHC14, WNT4, DNAJC15, DYNLT2, EPHA8, PNLDC1, SYNJ2, FNDC1, ACAT2, KCNAB2, DLL1, CCDC169-SOHLH2, DLEU7, EZR, SDF4, DDI2, XKR8, PANK4, AGTRAP, CCNA1, HP1BP3, TAGAP, CELA2A, CDKN2B, TNFRSF14, AGRN, HSPB7, TBP, HES4, STX12, HNRNPA1L2, VWA8, RBP7, CEP85, SRM, AADACL4, CPLANE2, HES2, FHAD1, SPART, NAA16, PRAMEF10, PHF11, CCDC122, SPRYD7, RNASET2, GPR153, CCDC169, B3GALT6, SLC22A2, MRPL20, KDF1, C1QA, MUL1, ALG11, COG6, CHD5, CBY2, PDS5B, EXOSC8, RGCC, DNAJC8, NUFIP1, GPR31, GTF2F2, IL22RA1, NCMAP, ESPN, TMEM222, TAF12, ITM2B, SRSF4, FBXO44, DRAXIN, TRIM13, PLOD1, TRIM63, EXTL1, RAP1GAP, FAM76A, SDC3, NR0B2, TAB2, GPATCH3, DISP3, HMGCL, RNASEH2B, THBS2, DHRS12, SYTL1, RNF186, PLA2G5, TBXT, PLEKHN1, MORN1, RNF207, MAP3K6, PRAMEF17, PAFAH2, PRAMEF19, FAM216B, GPALPP1, KL, ZBTB48, CCNL2, SLC22A1, CASP9, CA6, SERPINE3, ATP5IF1, NBPF3, MIB2, SLC25A15, ZBTB40, ALG5, SERTM1, SERAC1, SLC25A34, LAPTM5, ELF1, PRAMEF7, MTRF1L, DCLK1, RPS6KA2, NPPB, TINAGL1, HTR1D, ZBTB17, MYCT1, PARK7, KCNRG, CAMTA1, FAM131C, CCDC70, HNRNPCL4, RCBTB1, TMEM39B, TFB1M, SCNN1D, A3GALT2, ZC3H12D, CFAP74, PRAMEF15, MATN1, TSSK3, USP48, NUDT15, CRYBG2, SSU72, PRAMEF5, ORC4, ZNF683, CORT, DCDC2B, KPNA3, PLA2G2C, DDOST, FCN3, ARID1B, TARDBP, ARHGEF16, RPL11, PACRG, PIGV, VPS13D, GRHL3, COL16A1, SLC2A7, WDTC1, KIF1B, SAMD11, ALPL, MFN2, ISG15, FREM2, PDCD2, EIF3I, VPS36, RAET1L, FAM229A, LYPLA2, MTRF1, PRAMEF27, LATS1, KPNA6, KATNA1, STARD13, PLA2G2E, TAS1R3, C1orf174, PRAMEF9, NHLRC3, TNFRSF18, AKAP12, SPATA21, NOC2L, LCK, FUCA1, CCDC170, POSTN, FBLIM1, CTRC, CNKSR1, C1QB, HMGN2, PRR20A, MRPL18, TRPC4, TMEM240, PRAMEF18, TMEM51, PTP4A2, UTP14C, SASH1, KBTBD7, PCMT1, THAP3, PRKCZ, CLSTN1, CDK11A, PTAFR, RCAN3, ACAP3, CD52, ACOT7, HCRTR1, KLHDC7A, SLC22A3, HES5
